Paper: PMC5709498
Source: Rummagene, which extracts columns of genes from supplementary tables. Genes are given as human symbols even where the study used another organism, and not in the table's order.

Column: 41598_2017_Article_16720.nxml--Target_name
Caption: To explore the molecular mechanism through which miR-2**1**  The potential target that related to osteoblast differentiation of miR-21 based on the KEGG pathway analysesIL6RIL6STSmad5BMP7BMPR1BBMPR2ACVR2BCDK6SKISOX2APCMITF
Genes (11): MITF, IL6R, IL6ST, CDK6, ACVR2B, BMP7, BMPR2, SKI, APC, SOX2, BMPR1B
